Gene lists read by software from the paper's tables and supplementary files (Rummagene). Names were converted to human gene symbols, whatever the organism studied; row order is not kept.

Genes (201): ADD1, ADNP, AFAP1, AGPS, AHCY, AHCYL1, AKR1A1, ALG6, ALKBH5, ALX1, ANP32B, AP1B1, APOH, ARF3, ARHGEF39, ARMCX3, ATM, BACH2, BCKDHB, BICRAL, BOD1L1, BRMS1L, BTF3, BZW1, C5orf24, CALD1, CASC3, CBLL1, CDC42, CFI, CHMP5, CKAP5, CLASP2, COPB2, CPSF3, CPSF4, CPVL, CS, CTDSPL2, CUL1, CYC1, DCAKD, DDX19B, DLX5, DRAP1, DSG1, DYNC1LI1, DYNC1LI2, EDF1, EIF2B2, ERAL1, ERF, ESCO1, ESRRG, FASTKD1, FKBP8, FOXK2, FOXP1, GATA3, GATAD2B, GEMIN8, GMPS, GPATCH11, GRAMD1C, GSR, HDGFL3, HIGD1A, HNRNPLL, HSPB1, ILK, ILKAP, INTS13, IPO8, ISL1, ITGB3BP, JPT2, KANSL2, KIF4A, KLF9, KLHL30, KRT15, KRT4, MAD1L1, MAP2K1, MAPRE1, MCM4, MCM5, MED1, MED24, MED27, MED6, MELK, MGST2, MGST3, MICU2, MLLT1, MRPL39, MRPS25, MXD4, MYCBP2, NAA16, NACA, NAP1L1, NDUFA10, NDUFB4, NDUFS1, NDUFS2, NFAT5, NFATC1, NFIA, NME2, NUP133, OAT, OXSR1, PAICS, PBX1, PCGF5, PCNP, PDIA5, PDLIM7, PHRF1, PIAS1, PIP4K2C, PLAGL1, PLS3, PPIF, PPP1R10, PPP2CB, PRC1, PRKAR2A, PRR12, PSMC4, PSMC6, PTBP3, RAB7A, RACGAP1, RAD18, RAD21, RANBP1, RAVER1, RBMXL1, RCN2, RCOR3, RFXAP, RNASEL, RNF169, RNF20, RPP40, SALL1, SAP30, SARNP, SEC11A, SERPINB12, SETD1A, SFXN3, SLC7A1, SLC7A5, SNRNP27, SPIN1, SSR1, ST13, STAT1, STIM1, TCEA1, TCF4, TCP11, TERF1, TERF2, TK1, TM9SF3, TMED2, TMED5, TMEM109, TRIP13, TTC7B, UBAC2, UBE2I, UBN1, UBP1, UCK2, UQCC5, UQCR10, VPS4B, VPS72, WHR1, XRCC3, YJU2B, YWHAG, ZBTB35, ZBTB7A, ZC3HC1, ZKSCAN4, ZMAT5, ZNF391, ZNF449, ZNF516, ZNF549, ZNF71, ZNF770, ZNF830, ZNHIT3
Column: 41467_2023_44034_MOESM5_ESM.xlsx-Sheet1-symbols
Caption: (up to 2.3-fold for the first 1 kb segment) (Fig. 5d and Supplementary Data **3a**)  Supplementary Data 3

Paper: PMC10719358
